Paper: PMC5902628
Gene lists read by software from the paper's tables and supplementary files (Rummagene). Names were converted to human gene symbols, whatever the organism studied; row order is not kept.

Column: 41467_2018_3819_MOESM12_ESM.xlsx-Sheet1-Unnamed_8
Caption: a statistically significant effect (P < 6.02 × 10−6) on each phenotype. There were 5**9**  Supplementary Data 9
Genes (30): ARRDC3, ASIC2, ASTN1, B3GLCT, BRINP3, BTN3A2, CABP1, CDH4, CELF4, CNTNAP5, DCC, DPYD, ERBB4, GRIK3, GRM5, KCNQ5, LRFN5, MEF2C, NBAS, NEGR1, NRXN1, RGS6, RSRC1, SHISA9, SLCO3A1, SNX29, TCF4, TENM2, TMEM106B, TMEM182

Column: 41467_2018_3819_MOESM15_ESM.xlsx-Sheet1-Unnamed_1
Caption: 2. The genes within each of these significant pathways is provided in Supplementary Data **12**  Supplementary Data 12
Genes (606): ABI1, ABITRAM, ACAD9, ACTN2, ACVRL1, ADA, ADAM10, ADCY10, ADCY2, ADCY4, ADCY9, ADD2, ADD3, ADGRB1, ADNP, ADORA1, ADRB2, AGO2, AKAP1, AKAP5, AKT1, ALCAM, ALOX5, ALS2, AMFR, AMIGO1, ANK1, ANK2, ANK3, ANKS1B, ANXA3, ANXA5, ANXA9, APBB1, APC, APOD, APOE, APP, AQP11, ARC, ARF1, ARF4, ARFGAP1, ARFGEF2, ARHGAP32, ARHGAP44, ARHGEF15, ARHGEF2, ARRB1, ARRB2, ASAP1, ASIC2, ATAD1, ATCAY, ATP1A1, ATP1A2, ATP1A3, ATXN10, ATXN1L, AVP, AXIN1, AXIN2, AZIN2, BAIAP2, BCAN, BCAS1, BCR, BECN1, BMPR1A, BMPR1B, BMPR2, BNIP3, BPTF, BRINP3, BSN, CABP1, CACNA1A, CACNA1B, CACNA1C, CACNG5, CACNG8, CADPS2, CALB1, CAMK2A, CAMK2B, CAMK2G, CAMK2N1, CANX, CAP2, CAPN2, CAPRIN1, CBLN1, CCK, CCL2, CCR2, CDK5, CDK5R1, CHL1, CHRM1, CHRM2, CHRM3, CHRM4, CHRM5, CHRNA1, CHRNA10, CHRNA2, CHRNA3, CHRNA4, CHRNA5, CHRNA6, CHRNA7, CHRNA9, CHRNB1, CHRNB2, CHRNB3, CHRNB4, CHRND, CHRNE, CHRNG, CIB1, CLIP2, CLSTN1, CLSTN2, CLU, CNGA3, CNIH2, CNIH3, CNN3, CNR2, CNTNAP2, CNTNAP4, COBL, COMT, CPEB1, CPEB3, CPEB4, CPLX1, CPLX2, CPNE6, CPT1C, CRHBP, CRHR2, CRIPT, CRTC1, CTNNA2, CTNNB1, CTNND1, CTNND2, CTTN, CTTNBP2, CX3CL1, CYBA, DAB1, DAB2IP, DAG1, DBN1, DBNL, DCLK1, DENND1A, DGKI, DICER1, DISC1, DLG1, DLG2, DLG4, DLGAP1, DLGAP2, DLGAP3, DMTN, DNAJA3, DNAJC6, DNER, DNM2, DNM3, DPYSL2, DPYSL5, DRD1, DRD2, DRD4, DTNBP1, DVL1, EEA1, EEF2K, EIF4A3, ELFN1, ELOVL5, EPB41L3, EPHA4, EPHA5, EPHA7, EPHB1, EPHB2, EPHB3, EPS8, ERO1A, ETV1, F2R, FAIM2, FARP1, FAS, FBXO2, FBXO45, FEZ1, FGFR2, FOXP2, FUS, FXR1, FYN, FZD3, GABARAPL1, GABBR1, GABBR2, GABRA1, GABRA2, GABRA4, GABRA5, GABRA6, GABRB1, GABRB2, GABRB3, GABRD, GABRG1, GABRG2, GABRG3, GABRP, GABRR1, GABRR2, GABRR3, GAP43, GCHFR, GHRL, GIPC1, GLRA1, GLRA3, GLRB, GLRX2, GLRX3, GLRX5, GNAI2, GNAO1, GNAQ, GNAS, GNAZ, GNB1, GNB3, GNG13, GNG3, GNRH1, GOPC, GPER1, GPHN, GPM6A, GRIA1, GRIA2, GRIA4, GRID1, GRID2, GRID2IP, GRIK1, GRIK2, GRIK3, GRIK4, GRIK5, GRIN1, GRIN2A, GRIN2B, GRIN2C, GRIN2D, GRIN3A, GRIN3B, GRIP1, GRK4, GRM1, GRM2, GRM3, GRM5, GRM6, GRM7, GSK3A, GSK3B, HCN1, HCN3, HNRNPK, HNRNPR, HOMER1, HOMER2, HOMER3, HPCA, HTR2A, HTR2B, HTR3A, HTR3B, HTR5A, HTT, ICA1, IFT20, IFT52, IFT57, IGF2BP1, IGSF9, IGSF9B, IL1R1, IL6ST, ILK, INPP5J, IQSEC3, ITGA3, ITGA8, ITGB1, ITPKA, ITPR1, ITPR3, JPH4, KCNA1, KCNA2, KCNAB1, KCNAB2, KCNB1, KCNB2, KCNC1, KCNC2, KCND2, KCND3, KCNE3, KCNH1, KCNIP1, KCNIP3, KCNJ12, KCNJ14, KCNJ2, KCNJ4, KCNK1, KCNN2, KCTD12, KCTD16, KCTD8, KHSRP, KIRREL1, KIRREL3, KLHL1, KLHL17, KLHL20, KNDC1, KPNA1, LAMA2, LAMP1, LAMP5, LIN7A, LIN7B, LIN7C, LMTK3, LPAR1, LRFN1, LRFN2, LRFN3, LRP1, LRP4, LRP8, LRRC4, LRRC4C, LRRC7, LRRK2, LRRTM1, LRRTM2, LRRTM3, LRRTM4, LSM1, LYN, LYNX1, LZTS1, LZTS3, MAF1, MAGI2, MAP1B, MAP1S, MAP4, MAPK1, MAPK8IP1, MAPK8IP3, MAPT, MARCKS, MAX, MCRS1, MEF2C, MIB1, MINK1, MLPH, MME, MOB4, MPDZ, MT3, MTMR2, MTOR, MUSK, MYH10, MYL7, MYO1D, NCDN, NCK2, NCOA2, NCS1, NECTIN3, NEFH, NELL2, NETO1, NETO2, NEURL1, NF1, NGDN, NLGN1, NLGN2, NOS1, NPAS4, NPFF, NPTN, NR1D1, NRG1, NRGN, NRXN1, NRXN2, NSF, NSG1, NSMF, NTRK1, NTRK2, NTSR1, NUMA1, OPA1, OPRD1, OPRK1, OPRM1, OSBP2, P2RX1, P2RX3, P2RX4, P2RX6, P2RY1, P2RY11, PAK1, PALM, PALMD, PCDH8, PCLO, PCSK2, PDE4B, PDLIM5, PDPK1, PDYN, PENK, PI4K2A, PIAS3, PICALM, PICK1, PJA2, PKP4, PLCB4, PLK2, PLK3, PLXDC1, PNOC, PPARGC1A, PPP1CA, PPP1CC, PPP1R9A, PPP1R9B, PPP3CA, PPP5C, PPT1, PREX1, PRKAR2B, PRKCG, PRR7, PRSS12, PSD2, PSD3, PSEN1, PTCH1, PTEN, PTK2B, PTPN5, PTPRK, PTPRO, PTPRZ1, PURA, RAB17, RAB27A, RAB3GAP1, RAB5A, RAB8A, RACK1, RANGAP1, RAP1GAP, RAPSN, RARA, RBM8A, RELN, RET, RGS12, RGS14, RGS19, RGS20, RGS8, RIN1, RPL28, RPS6, RPTOR, RTN4, RUFY3, RUSC1, SACS, SAMD4A, SARM1, SCRIB, SEMA3A, SEMA4C, SEMA4F, SEPTIN11, SEZ6, SGCE, SH2D5, SHANK1, SHANK2, SHARPIN, SHC4, SIGMAR1, SIPA1L1, SKOR1, SLC12A5, SLC17A7, SLC17A8, SLC1A3, SLC1A4, SLC29A1, SLC32A1, SLC38A2, SLC4A10, SLC5A7, SLC7A10, SLC8A1, SLC8A2, SLC8A3, SLITRK6, SNAP47, SNCA, SNX14, SOD1, SORCS3, SORT1, SOS1, SPG11, SPOCK1, SPTBN1, SRC, SRCIN1, SRI, SSPN, STAT1, STAU1, STRA6, STRBP, STRN, STRN3, STRN4, STX3, STX4, SUMO1, SYN3, SYNCRIP, SYNDIG1, SYNE1, SYNGAP1, SYNPO, SYT1, TACR1, TAMALIN, TANC1, TAOK2, TENM2, TH, THY1, TIAM1, TMUB1, TP63, TPGS1, TRAPPC4, TRIM9, TRPM5, TRPV1, TSPO, TTLL7, TUBB3, TXN2, UBXN1, UHMK1, URI1, USP48, UTRN, VPS35, WFS1, WLS, YKT6, ZDHHC5, ZFYVE27, ZMYND8, ZNF385A, ZWINT
